Paper: PMC4043686
Source: Rummagene, which extracts columns of genes from supplementary tables. Genes are given as human symbols even where the study used another organism, and not in the table's order.

Column: pone.0096767.s010.docx-4-Gene_symbol
Caption: of the mRNA reference gene ubiquitin C (UBC) are listed in Table S1 in **File S1**  Tables S1–S3, S6 and S7. (DOCX)  Click here for additional data file
Genes (12): MLLT1, OTULIN, YAP1, STX6, CTPS1, ZNF695, WWC2, UTP25, CFAP97, PHLDA1, XPR1, ENOPH1
